Paper: PMC11894969
Source: Rummagene, which extracts columns of genes from supplementary tables. Genes are given as human symbols even where the study used another organism, and not in the table's order.

Column: main.nxml-Table_1-Host_factors
Genes (8): NLRP3, SETD3, IFNAR1, IFIH1, TXNIP, CARD8, EIF4G2, STAT1
